Paper: PMC8357821 (part 2 of 2)
Gene lists read by software from the paper's tables and supplementary files (Rummagene). Names were converted to human gene symbols, whatever the organism studied; row order is not kept.

Column: 41598_2021_95705_MOESM4_ESM.xlsx-140DEGs_EPvsE2_Ctrl-Suppl_Table_3_A_List_of_140_DEGs_false_discovery_rate_FDR_0_05_uniquely_expressed_in_E2P4_vs_E2_post-treated_in_eSC_Ctrl
Caption: DEGs for eSCCtrl and 314 for eSCPCOS with DHT exposure (Fig. 1D, Supplemental Table **S3**)  Supplementary Table S3
Genes (125): ADAM19 AGPAT4 AHCYL2 AK8 AMD1 ANKRD12 ARHGEF6 ATF2 BAIAP2L2 BEGAIN C1orf54 C5orf46 C5orf63 CD36 CD58 CD99 CDO1 CENPE CEP250 CHRAC1 CKAP2 COL6A3 CPNE6 CRYAB DDX10 DDX20 DIRAS3 DNAI3 DONSON EFCAB14 EHBP1L1 ELMOD2 FAM135B FANCL FBXO17 FOXR1 FSBP FSTL1 GABBR2 GAD1 GALNT4 GATA6 GATAD2B GOLGA8N GON7 GRHL2 GRIA4 GTPBP4 H1-2 H2BC4 H4C12 HTT IGFBP1 KCNB1 KCNIP4 KCNK2 KCTD14 LIMS2 LYPD1 MCM9 MDFIC METTL6 MMP12 MYBPC1 MYCL NBEAL1 NIPSNAP3B OBI1 OLIG2 PARP9 PDLIM7 PLEKHA2 PMP22 PPIH PSMC3IP PTGFRN RAB33A RAB8B RAD51AP1 RAI14 RASSF2 RBM47 RFESD RGS20 ROCK2 S100A10 SAXO2 SAXO6 SELE SEMA6C SHMT2 SKA3 SLC4A11 SMIM45 SNCA SPDYE6 STK17B STX11 STXBP3 TC2N TEX26 TFPI2 THPO TMEM117 TMX4 TNFRSF10C TNIK TRIP12 TSHZ1 TSHZ3 TTF1 TTPA TUBB2B UAP1 UBE2QL1 UBE3D WDR33 WSCD1 ZDHHC11B ZNF253 ZNF350 ZNF461 ZNF480 ZNF607 ZNF711

Column: 41598_2021_95705_MOESM4_ESM.xlsx-140DEGs_EPvsE2_Ctrl-Unnamed_1
Caption: DEGs for eSCCtrl and 314 for eSCPCOS with DHT exposure (Fig. 1D, Supplemental Table **S3**)  Supplementary Table S3
Genes (133): ADAM19 AGPAT4 AHCYL2 AK8 AMD1 ANKRD12 ARHGEF6 ATF2 BAIAP2L2 BEGAIN C1orf54 C5orf46 C5orf63 CD36 CD58 CD99 CDO1 CENPE CEP250 CHRAC1 CKAP2 COL6A3 CPNE6 CRYAB DDX10 DDX20 DHFR DIRAS3 DNAI3 DONSON EFCAB14 EHBP1L1 ELMOD2 FAM135B FANCL FBXO17 FOXR1 FSBP FSTL1 GABBR2 GAD1 GALNT4 GATA6 GATAD2B GOLGA8N GON7 GPANK1 GRHL2 GRIA4 GTPBP4 H1-2 H4C12 HTT IGFBP1 KCNB1 KCNIP4 KCNK2 KCTD14 LIMS2 LYPD1 MCM9 MDFIC METTL6 MMP12 MOG MYBPC1 MYCL NBEAL1 NDUFA3 NIPSNAP3B OBI1 OLIG2 PARP9 PDLIM7 PLEKHA2 PLPPR1 PMP22 PPIH PRR3 PSMC3IP PSORS1C1 PTGFRN QTGAL RAB33A RAB8B RAD51AP1 RAI14 RASSF2 RBM47 RFESD RGS20 ROCK2 S100A10 SAXO2 SAXO6 SELE SEMA6C SHMT2 SKA3 SLC4A11 SMIM45 SNCA SPDYE6 STK17B STX11 STXBP3 TC2N TEX26 TFPI2 THPO TMEM117 TMX4 TNFRSF10C TNIK TRIP12 TSHZ1 TSHZ3 TTF1 TTPA TUBB2B UAP1 UBE2QL1 UBE3D WDR33 WSCD1 ZDHHC11B ZNF253 ZNF311 ZNF350 ZNF461 ZNF480 ZNF607 ZNF711

Column: 41598_2021_95705_MOESM4_ESM.xlsx-136DEGs_EPDHTvsE2DHT_Ctrl-Suppl_Table_3_B_List_of_136_DEGs_false_discovery_rate_FDR_0_05_uniquely_expressed_in_E2P4DHT_vs_E2DHT_post-treated_in_eSC_Ctrl
Caption: DEGs for eSCCtrl and 314 for eSCPCOS with DHT exposure (Fig. 1D, Supplemental Table **S3**)  Supplementary Table S3
Genes (121): AASDHPPT ABCD4 ACSF3 ACTR10 ADGRA2 ADRB1 AIFM1 AKR1B1 ALDH1B1 ANKDD1B ANKRD36 ARAP2 ATF6 ATG4C B3GAT2 BNC2 BOD1L1 CCNI2 CD163L1 CDADC1 CDC42BPG CDCA7L CENPP CHTF18 CKS2 CNIH3 COL16A1 COLEC10 CORO7-PAM16 CPPED1 CREBZF CXCL8 DDX39B DHFR EIF2B2 EMC9 ERRFI1 FAM107B FANCD2 FBXO22 FER FIGN FLI1 FLNA GFRA1 GIGYF1 GLRX GORAB GRPEL1 HACL1 HAT1 HCST HSD17B11 IFI44L IL24 ISG20 ITGAV KNTC1 LGALS9 LIN54 LRRC1 LRRC17 MAP3K9 MATN1 MINDY3 MMP10 MOXD1 MPDZ MT1M MTCL1 NDUFAF4 NFIA NUP107 OIP5 PCSK9 PDE4B PELI1 PENK PHB1 PLCB1 PODN POLG2 POLR2K PTGER2 PTHLH QTMAN RABL3 RAD51B RASSF4 RSPH9 RYR3 SERINC2 SETD1B SLC16A6 SLC31A2 SLC35H1 SLC46A3 SNURF SOX9 STMN1 TENM4 THSD7A THUMPD2 TIMM10 TIMP3 TIPARP TMEM107 TMEM170A TMEM255B TMLHE TNFSF4 TRIP13 TSPAN13 TTK TXNDC2 TXNDC9 USP53 VPS28 ZC3H6 ZNF165 ZNF441

Column: 41598_2021_95705_MOESM4_ESM.xlsx-136DEGs_EPDHTvsE2DHT_Ctrl-Unnamed_1
Caption: DEGs for eSCCtrl and 314 for eSCPCOS with DHT exposure (Fig. 1D, Supplemental Table **S3**)  Supplementary Table S3
Genes (126): AASDHPPT ABCD4 ACSF3 ACTR10 ADGRA2 ADRB1 AIFM1 AKR1B1 ALDH1B1 ANKDD1B ANKRD36 ARAP2 ARHGAP11A ATF6 ATG4C B3GAT2 BNC2 BOD1L1 CASP12 CCNI2 CD163L1 CDADC1 CDC42BPG CDCA7L CENPP CHTF18 CKS2 CNIH3 COL16A1 COLEC10 CORO7-PAM16 CPPED1 CREBZF CXCL8 DDX39B DHFR EIF2B2 EMC9 ERRFI1 FAM107B FANCD2 FBXO22 FER FIGN FLI1 FLNA GFRA1 GIGYF1 GLRX GORAB GRPEL1 HACL1 HAT1 HCST HSD17B11 IFI44L IL24 ISG20 ITGAV KNTC1 LGALS9 LIN54 LRRC1 LRRC17 MAP3K9 MATN1 MINDY3 MMP10 MOXD1 MPDZ MT1M MTCL1 NDUFAF4 NFIA NUP107 OIP5 PCSK9 PDE4B PELI1 PENK PHB1 PLCB1 PODN POLG2 POLR1H POLR2K PTGER2 PTHLH QTMAN RABL3 RAD51B RASSF4 RBFOX2 RSPH9 RYR3 SERINC2 SETD1B SLC16A6 SLC31A2 SLC35H1 SLC46A3 SNURF SOD2 SOX9 STMN1 TENM4 THSD7A THUMPD2 TIMM10 TIMP3 TIPARP TMEM107 TMEM170A TMEM255B TMLHE TNFSF4 TRIP13 TSPAN13 TTK TXNDC2 TXNDC9 USP53 VPS28 ZC3H6 ZNF165 ZNF441

Column: 41598_2021_95705_MOESM4_ESM.xlsx-251DEGs_EPvsE2_PCOS-Suppl_Table_3_C_List_of_251_DEGs_false_discovery_rate_FDR_0_05_uniquely_expressed_in_E2P4_vs_E2_post-treated_in_eSC_PCOS
Caption: DEGs for eSCCtrl and 314 for eSCPCOS with DHT exposure (Fig. 1D, Supplemental Table **S3**)  Supplementary Table S3
Genes (218): ABCA12 ABCB1 ABCC12 ABCG1 ACTL6B ADAMTS9 ADARB2 ADGRE3 ADGRG5 AGBL1 AGXT AKAP12 ANKRD26 AP3M2 ARHGEF4 ASPDH ATG12 ATP11C ATP1A3 ATP2A3 B3GLCT BCL11A BHLHE22 BMERB1 BNIP1 C14orf132 C1RL CACNA1E CACNA1I CAVIN1 CBS CCDC174 CCDC32 CD300LG CD81 CDAN1 CDK14 CENPK CENPQ CFAP300 CILP2 CKMT1B CLCN1 CLEC2D CLSTN1 CXCR4 DGKH DLGAP5 DNAH3 DNAJC18 DNASE1L3 DNMT3L DRAXIN DTX4 DUSP26 DYRK2 EEPD1 EGR2 ENKD1 ENPP6 ERBB4 ESRRG EXOC6 FA2H FABP5 FAM47A FAP FCGBP FCRLB FGF9 FHAD1 FRMD5 FSIP2 FUBP1 FZD2 GALNT8 GALR1 GAPVD1 GCH1 GINS2 GJA1 GJB2 GLIPR1L2 GLT8D1 GNG11 GPCPD1 GPR153 GPR160 GRP HHIP HOGA1 HOXA10 IKZF5 IL21R IL32 ISM2 ITK JCHAIN KDELR3 KDM2B KIF11 LCA5 LHPP LMNB2 LRRFIP1 LRRN2 MAN1C1 MCM5 MED18 MMP1 MUC19 MYCBP MYO16 MYO1H MYOCOS MYOM2 NCF2 NFATC4 NHLRC2 NIF3L1 NIPA1 NLRP1 NPDC1 NREP NRG4 NSF ONECUT2 OR51M1 OR7G1 OTX2 OXSM P2RX6 PCBP2 PCDHB3 PCM1 PLEKHG5 PLP1 PLXDC1 POPDC2 PPFIA4 PPIG PRKG1 PRR11 PRRX1 PSIP1 PXMP2 PYROXD2 RARRES1 RBBP6 RBCK1 RBL1 RC3H2 REPS2 RGS5 RHEB RIC3 RIPK3 RND2 RNGTT RPA3 RPAP2 RPL5 RUBCNL RYR2 S1PR4 SCIMP SERPINB10 SFTPB SH3KBP1 SIX5 SLC12A3 SLC16A14 SLC22A16 SLC2A3 SLC6A9 SLC9A6 SLC9C2 SLCO2A1 SPATA31A3 SPC25 SPDYE1 STX12 SYT16 TAGAP TBC1D3E TBPL1 TEFM TERB2 TLR6 TMED3 TMOD1 TMX1 TNFAIP3 TTBK1 TTC6 ULK4 UPK1B VASH2 VN1R2 XRCC2 ZC4H2 ZCCHC9 ZEB2 ZFHX4 ZFX ZFYVE16 ZFYVE21 ZNF124 ZNF140 ZNF19 ZNF214 ZNF25 ZNF391 ZNF430 ZNF521 ZNF543 ZNF654 ZRSR2

Column: 41598_2021_95705_MOESM4_ESM.xlsx-251DEGs_EPvsE2_PCOS-Unnamed_1
Caption: DEGs for eSCCtrl and 314 for eSCPCOS with DHT exposure (Fig. 1D, Supplemental Table **S3**)  Supplementary Table S3
Genes (226): ABCA12 ABCB1 ABCC12 ABCG1 ACTL6B ADAMTS12 ADAMTS9 ADARB2 ADGRE3 ADGRG5 AGBL1 AGXT AKAP12 ANKRD26 AP3M2 ARHGEF4 ASPDH ATG12 ATP11C ATP1A3 ATP2A3 B3GLCT BCL11A BDH1 BHLHE22 BMERB1 BNIP1 C14orf132 C1RL C6orf47 CACNA1E CACNA1I CAVIN1 CBS CCDC174 CCDC32 CCDC92 CD300LG CD81 CDAN1 CDK14 CENPK CENPQ CFAP300 CILP2 CKMT1B CLCN1 CLEC2D CLSTN1 CXCR4 DGKH DLGAP5 DNAH3 DNAJC18 DNASE1L3 DNMT3L DRAXIN DTX4 DUSP26 DXO DYRK2 EEPD1 EGR2 ENKD1 ENPP6 ERBB4 ESRRG EXOC6 FA2H FABP5 FAM47A FAP FCGBP FCRLB FGF9 FHAD1 FRMD5 FSIP2 FTCD FUBP1 FZD2 GALNT8 GALR1 GAPVD1 GCH1 GINS2 GJA1 GJB2 GLIPR1L2 GLT8D1 GNG11 GPCPD1 GPR153 GPR160 GRP HHIP HOGA1 HOXA10 IKZF5 IL21R IL32 ISM2 ITK JCHAIN KDELR3 KDM2B KIF11 LCA5 LHPP LMNB2 LRRFIP1 LRRN2 MAN1C1 MCM5 MED18 MMP1 MUC19 MYCBP MYO16 MYO1H MYOCOS MYOM2 NCF2 NFATC4 NHLRC2 NIF3L1 NIPA1 NLRP1 NPDC1 NREP NRG4 NSF NSMCE3 ONECUT2 OR51M1 OR7G1 OTX2 OXSM P2RX6 PCBP2 PCDHB3 PCM1 PLEKHG5 PLP1 PLXDC1 POPDC2 PPFIA4 PPIG PRKG1 PRR11 PRRX1 PSIP1 PXMP2 PYROXD2 RARRES1 RBBP6 RBCK1 RBL1 RC3H2 REPS2 RGS5 RHEB RIC3 RIPK3 RND2 RNGTT RPA3 RPAP2 RPL5 RUBCNL RYR2 S1PR4 SCIMP SERPINB10 SFTPB SH3KBP1 SIX5 SLC12A3 SLC16A14 SLC22A16 SLC2A3 SLC6A9 SLC9A6 SLC9C2 SLCO2A1 SPATA31A3 SPC25 SPDYE1 STX12 SYT16 TAGAP TBC1D3E TBPL1 TEFM TERB2 TLR6 TMED3 TMOD1 TMX1 TNFAIP3 TRIM69 TTBK1 TTC6 ULK4 UPK1B VASH2 VN1R2 XRCC2 ZC4H2 ZCCHC9 ZEB2 ZFHX4 ZFX ZFYVE16 ZFYVE21 ZNF124 ZNF140 ZNF19 ZNF214 ZNF25 ZNF391 ZNF430 ZNF521 ZNF543 ZNF654 ZRSR2

Column: 41598_2021_95705_MOESM4_ESM.xlsx-314DEGs_EPDHTvsE2DHT_PCOS-Suppl_Table_3_D_List_of_314_DEGs_false_discovery_rate_FDR_0_05_uniquely_expressed_in_E2P4DHT_vs_E2DHT_post-treated_in_eSC_PCOS
Caption: DEGs for eSCCtrl and 314 for eSCPCOS with DHT exposure (Fig. 1D, Supplemental Table **S3**)  Supplementary Table S3
Genes (292): ABCA6 ABL2 ACKR4 ADAM23 ALDH1A1 ALDH1A2 AMT ANGPTL2 ANKRD1 ANKRD62 ANLN ANP32B APOD APOLD1 ARL17B ASPHD2 AVEN AVIL AVL9 AZI2 B2M BBX BCKDHB BDKRB2 BET1L BPNT2 BTF3 C11orf68 C14orf93 C18orf54 C1S C8orf48 CACNB3 CATSPERT CBX3 CCDC169 CCDC25 CCDC39 CCDC71L CCNI CD3G CDH1 CENPF CENPO CENPS CENPS-CORT CEP162 CEP68 CFAP263 CHCHD7 CHMP4B CHP2 CLEC2B CLU COL12A1 COL6A2 CTHRC1 CTSK CXCL1 DCST1 DDIT4 DIPK1A DIRAS2 DLL4 DNAI1 DOCK1 DRC11L EEIG1 ERCC8 EXTL2 EYA2 FBXL20 FBXO3 FCGRT FCN1 FHIT FKBP11 FXYD5 GBP1 GEM GIPR GLA GNA14 GPNMB GPR137B GPR37L1 GPX7 GRIA1 GRM7 GSTA4 GSTZ1 GTF2H2C GTPBP10 H2AC6 H2AJ H2AZ2 HAS2 HAUS2 HELQ HESX1 HIRIP3 HLA-F HNRNPC HNRNPF HPS3 HRC IFI30 IFITM1 IFITM2 IFITM3 IGF2 IGFBP7 IL10RA ING4 INTS13 IQCM IQUB ITGA9 JAK2 JPT2 JRK KCNG3 KCTD19 KDM7A KIAA0408 KIAA1958 KLK2 LAMA1 LAPTM4A LAS1L LGR5 LIAS LMAN2L LPAR6 LRATD1 LRIG3 LRP2BP LYRM9 MAN2B1 MANEA MAP3K19 METTL15 MEX3B MFNG MGAT4C MLLT10 MOCOS MRRF MTX3 MYL3 MYO5B MYORG MZT1 NBEAL2 NCAPG NDC80 NFATC2 NID2 NIFK NIPSNAP3A NKAIN2 NOG NPIPB11 NPM1 NSG1 NUCB2 NUP210 OBSL1 OGDH OGFRL1 OLFML1 OR56A1 PAFAH2 PBX3 PCDHB10 PCDHB11 PCDHB15 PCDHGB4 PER2 PFDN4 PGAP1 PGLYRP2 PGM3 PHEX PHF20L1 PIGR PIM2 PLA2G4F POC1A PPIB PPM1L PRDX4 PRKAR2B PRRG3 PRSS3 PSG1 PSMB9 PTGS1 PTPRH RAB20 RAB38 RAB3C RARB RASSF9 RBM44 RCN3 RIOK2 RNASE4 RNF144A RNF170 RNF212B RPL10 RPL12 RPL23 RTEL1 RTP4 SDC2 SEC14L3 SEC22A SEC24D SELENBP1 SELENOP SERPINF1 SFRP1 SH3BGRL2 SHBG SHCBP1 SHISAL2A SIGIRR SLAMF7 SLC16A9 SLC38A5 SLC44A1 SMC2 SMIM19 SMIM29 SMYD2 SNTB2 SNX1 SOCS1 SPATA31G1 SPATA31H1 SRPK1 SRSF1 SSTR2 ST6GAL2 STARD4 STC1 SUPT7L SYCP2 TASP1 TCEA2 TGFB2 TIMP2 TMA16 TMEM128 TMEM243 TMEM54 TMEM80 TMSB15B TOPBP1 TRIOBP TRMT11 TSLIG2 TTC32 TTI1 TUBA4A TXNDC16 UBE2I UBE2T UNC80 UPRT VLDLR VWA5B2 WDR44 WDR75 XPA XRN2 ZBP1 ZCCHC24 ZDHHC14 ZFAND2A ZMYND11 ZNF234 ZNF285 ZNF527 ZNF563 ZNF655 ZNF704 ZNF706 ZNF774 ZSWIM5

Column: 41598_2021_95705_MOESM4_ESM.xlsx-314DEGs_EPDHTvsE2DHT_PCOS-Unnamed_1
Caption: DEGs for eSCCtrl and 314 for eSCPCOS with DHT exposure (Fig. 1D, Supplemental Table **S3**)  Supplementary Table S3
Genes (299): ABCA6 ABL2 ACKR4 ADAM23 ALDH1A1 ALDH1A2 AMT ANGPTL2 ANKRD1 ANKRD62 ANLN ANP32B APOD APOLD1 ARL17B ASPHD2 AVEN AVIL AVL9 AZI2 B2M BBX BCKDHB BDKRB2 BET1L BPNT2 BTF3 C11orf68 C14orf93 C18orf54 C1S C8orf48 CACNB3 CATSPERT CBX3 CCDC169 CCDC25 CCDC39 CCDC71L CCNI CD3G CDH1 CENPF CENPO CENPS CENPS-CORT CEP162 CEP68 CFAP263 CHCHD7 CHMP4B CHP2 CLEC2B CLU COL12A1 COL6A2 CTHRC1 CTSK CXCL1 DCST1 DDIT4 DIPK1A DIRAS2 DLL4 DNAI1 DOCK1 DRC11L EEIG1 ERCC8 EXTL2 EYA2 FBXL20 FBXO3 FCGRT FCN1 FHIT FKBP11 FXYD5 GBP1 GEM GIPR GLA GNA14 GPNMB GPR137B GPR37L1 GPX7 GRIA1 GRM7 GSTA4 GSTZ1 GTF2H2C GTF2H2C_2 GTPBP10 H2AC6 H2AJ H2AZ2 HAS2 HAUS2 HELQ HESX1 HIRIP3 HLA-A HLA-B HLA-F HNRNPC HNRNPF HPS3 HRC IFI27 IFI30 IFITM1 IFITM2 IFITM3 IGF2 IGFBP7 IL10RA ING4 INTS13 IQCM IQUB ITGA9 JAK2 JPT2 JRK KCNG3 KCTD19 KDM7A KIAA0408 KIAA1958 KLK2 LAMA1 LAPTM4A LAS1L LGR5 LIAS LMAN2L LPAR6 LRATD1 LRIG3 LRP2BP LY6E LYRM9 MAN2B1 MANEA MAP3K19 METTL15 MEX3B MFNG MGAT4C MLLT10 MOCOS MRRF MTX3 MYL3 MYO5B MYORG MZT1 NBEAL2 NBL1 NCAPG NDC80 NFATC2 NID2 NIFK NIPSNAP3A NKAIN2 NOG NPIPB11 NPM1 NSG1 NUCB2 NUP210 OBSL1 OGDH OGFRL1 OLFML1 OR56A1 PAFAH2 PAM16 PBX3 PCDHB10 PCDHB11 PCDHB15 PCDHGB4 PER2 PFDN4 PGAP1 PGLYRP2 PGM3 PHEX PHF20L1 PIGR PIM2 PLA2G4F POC1A PPIB PPM1L PRDX4 PRKAR2B PRRG3 PRSS3 PSG1 PSMB9 PTGS1 PTPRH RAB20 RAB38 RAB3C RARB RASSF9 RBM44 RCN3 RIOK2 RNASE4 RNF144A RNF170 RNF212B RPL10 RPL12 RPL23 RTEL1 RTP4 SDC2 SEC14L3 SEC22A SEC24D SELENBP1 SELENOP SERPINF1 SFRP1 SH3BGRL2 SHBG SHCBP1 SHISAL2A SIGIRR SLAMF7 SLC16A9 SLC38A5 SLC44A1 SMC2 SMIM19 SMIM29 SMYD2 SNTB2 SNX1 SOCS1 SPATA31G1 SPATA31H1 SRPK1 SRSF1 SSTR2 ST6GAL2 STARD4 STC1 SUPT7L SYCP2 TASP1 TCEA2 TGFB2 TIMP2 TMA16 TMEM128 TMEM243 TMEM54 TMEM80 TMSB15B TOPBP1 TRIOBP TRMT11 TSLIG2 TTC32 TTI1 TUBA4A TXNDC16 UBE2I UBE2T UNC80 UPRT VLDLR VWA5B2 WDR44 WDR75 XPA XRN2 ZBP1 ZCCHC24 ZDHHC14 ZFAND2A ZMYND11 ZNF234 ZNF285 ZNF527 ZNF563 ZNF655 ZNF704 ZNF706 ZNF774 ZSWIM5

Column: 41598_2021_95705_MOESM6_ESM.xlsx-19DEGs_EPvsE2_common-Unnamed_6
Caption: immunoregulatory interactions were found to be enriched. Detailed data are shown in Supplemental Table **S5**  Supplementary Table S5
Genes (14): ACTG2 ADAMTS2 ATP6V0A1 CNRIP1 FLT3 HKDC1 IDH2 IFIT2 LMCD1 MAF NPR3 PCK2 PYCR1 SFRP4

Column: 41598_2021_95705_MOESM5_ESM.docx-0-A_13_out_of_140_DEGs_in_E2P4_vs_E2_unique_for_eSCCtrl
Caption: PCOS for the E2P4 vs. E2 comparison in the absence of DHT (Supplemental Table **S4**)  Supplementary Table S4
Genes (57): ABCB1 ADARB2 AKAP12 ALDH1A1 ANKRD36 AP3M2 ATG4C BBX CATSPERT CDADC1 CENPQ CKMT1B CXCL8 CXCR4 DIRAS3 EGR2 FABP5 FBXL20 FCRLB GATA6 GATAD2B GBP1 GTF2H2C HHIP IKZF5 IL24 KCNB1 KCNK2 KDM7A LCA5 LGALS9 MMP10 OIP5 PCDHB15 PCM1 PGAP1 PHEX PSMC3IP RAB3C RARRES1 RBCK1 RCN3 RFESD RNASE4 SAXO2 SELENOP SFTPB SKA3 SLC16A6 SLC2A3 SLC46A3 SNX1 STK17B THUMPD2 TMLHE TNFSF4 ZNF711

Column: 41598_2021_95705_MOESM5_ESM.docx-0-A_13_out_of_140_DEGs_in_E2P4_vs_E2_unique_for_eSCCtrl_1
Caption: PCOS for the E2P4 vs. E2 comparison in the absence of DHT (Supplemental Table **S4**)  Supplementary Table S4
Genes (60): ABCB1 ADARB2 AKAP12 ALDH1A1 ANKRD36 AP3M2 ATG4C BBX CATSPERT CDADC1 CENPQ CKMT1B CXCL8 CXCR4 DHFR DIRAS3 EGR2 FABP5 FBXL20 FCRLB GATA6 GATAD2B GBP1 GPANK1 GTF2H2C HHIP IFI27 IKZF5 IL24 KCNB1 KCNK2 KDM7A LCA5 LGALS9 MMP10 OIP5 PCDHB15 PCM1 PGAP1 PHEX PSMC3IP RAB3C RARRES1 RBCK1 RCN3 RFESD RNASE4 SAXO2 SELENOP SFTPB SKA3 SLC16A6 SLC2A3 SLC46A3 SNX1 STK17B THUMPD2 TMLHE TNFSF4 ZNF711
